Source: Rummagene, which extracts columns of genes from supplementary tables. Genes are given as human symbols even where the study used another organism, and not in the table's order.

Genes (669): SURF6 NEFM RPS13 KCNAB2 PCSK5 PTGDS ELN CFL1 STMN1 NLGN2 COL18A1 SDC3 C16orf89 DPYSL2 PRDX2 LAG3 ANKRD46 LRP11 PKM HLA-B ST6GALNAC1 KLKB1 STAM GALNT16 CSF1R DCN F5 CX3CL1 SLC3A2 FAM120A TMX1 RUVBL2 TUBA1B DSG2 WIPF3 SLC24A2 INAFM1 SPOCK3 L1CAM PGRMC1 MYL1 PHB1 SVEP1 HBA1 BDNF NOTCH3 WBP2 C19orf53 C9 CFH C1QTNF1 CNN1 RPS14 LMAN2 CADM3 TPM4 TNFSF13 RPL28 PROS1 CTSB SEMA6B HLA-DPB1 TNNT3 COL1A2 PENK SYT7 SEZ6 ITIH5 PSME1 GAS6 RPS6KA3 SYNE2 H3C1 FAU FRRS1L PDGFA TRRAP CCDC80 NPW SYT4 A2M RPS8 LMNB2 HLA-F MAP4 PCBP1 ZNF511-PRAP1 IMMT SORCS1 HRNR GPR37 CPB2 FURIN IFITM1 SMAD2 ITM2B VASN PCSK2 FMOD ATOX1 FAM3C PSMD2 RNASE8 MAPT TMBIM6 MYH1 AGAP2 CRIP1 DRAXIN HP FGB CELSR2 PLG PAK2 RPL18A ABCA2 SPOCK2 CCDC126 AHSG ATP5F1B SAA2 FRMD6 MMP24 PLSCR4 RELN NCAN EMC3 RPS20 RPS21 TRAM2 ARHGAP27 PGLYRP2 PALM APOE NBL1 VSTM2B HSP90AA1 SYP SYT11 MUC3A PPP1CA GPR37L1 RPL14 ADAM17 B4GAT1 PLTP SERPINA1 WNK1 RPS27A OPCML APOC3 BOP1 HCLS1 RPL38 HNRNPK SGMS1 MCAM APLP1 EDF1 KRT5 SCFD1 ELOB GTF2H1 EMILIN1 VGF SCG2 CHTOP ARHGDIB C1QTNF4 H4C1 FAIM2 PIK3IP1 CD163 MYL11 NAGPA PLXDC2 CKMT2 CPXM2 RPS16 APBB1IP NUMA1 MDH1 CEMIP PAM IGSF8 CLSTN3 CAPNS1 CDH5 PQBP1 SERPING1 H2AZ1 AHNAK HLA-E SLC1A3 PLXNA2 CKM ATP6AP1 DSC2 RELL1 SPRN PTHLH GOT2 HAPLN2 KITLG TPM1 SRSF3 UNC13D HNRNPC DNER TTR ITGBL1 CADM1 FZD1 MYH2 SPARCL1 PRG4 CNTN2 CNTNAP4 RPL34 S100A9 FLG2 MAGED1 CDH2 SEMA3B RPLP0 ZP2 RPLP2 RPL37A SDC2 TNXB PAICS RPS19 HIF1AN DNAL1 C1QL3 HLA-DPA1 LRP1 CDC14B RBMX2 H1-4 PALD1 PMS1 GPC1 SERPINF1 EFEMP1 MRPS30 PTPRZ1 CLU CD6 CALY CTSA CD74 PCBP2 GPRC5B GOLM2 H2AC4 STK33 GRID2IP RBM8A TANC2 CXCL10 VIM CHGB ADGRB2 WAS B2M TCOF1 IGFBPL1 IL6ST SORCS2 JAML GSN TAP1 ETFB TGM3 RPL29 ADAM28 HS6ST3 PTPRN2 KRT6A RABGGTB UCMA HBEGF GPX3 RPS18 LCP2 CD99 ZNF609 ZNF549 TPM3 DKK3 RPS24 DDRGK1 DSG1 SPARC PLXDC1 APOA2 KRT80 DOCK6 PLXNB1 NRSN2 FGG LMTK3 H2BC18 SEMA3D ZFPL1 HLA-C HNRNPA3 SEZ6L2 BCAN HAVCR2 ALDOA PRNP H1-2 AXL STT3B PPP1R2 DMTN TMSB4X HLA-A FAT2 HBB KRT10 XKR6 NTF3 APP MOG ASPRV1 CHGA GAA C1R SLC2A10 RPL13A CDH1 TRIM37 MXRA8 ETFA SPP1 APOA1 EBI3 NGF SORCS3 GOLM1 SORT1 PRRT3 FUBP1 RNH1 HLA-DRB5 BIN2 HAMP COL1A1 AQP4 KIAA1549L RRBP1 IQGAP1 PRRG1 IGFBP7 RPS23 ITIH4 H2AC11 H1-3 PGK1 SHTN1 CLSTN2 PCDH1 CDS2 AGT NRCAM HLA-DRA UQCR10 ADAMTSL4 APLP2 CLSTN1 RNPS1 EPB41 MEGF11 NMB RPL6 DCPS SDC1 RPL24 TES ADAM9 THBS2 SLC12A5 SYDE2 MGP HNRNPU ATF6B SEZ6L NHERF2 LTBP4 PBX4 ADAMTS1 SEMA6A IKZF2 CD14 SNIP1 GPR174 BPNT2 POMGNT1 VTN RPS3 C12orf76 ALDH9A1 CRYAB RPL27 NONO DES SLC2A9 RPL35 NDRG2 DLG3 SERPIND1 CD99L2 SERPINF2 RPL36 FZD4 NCAM1 RPL21 ARG1 ADAMTS4 CTSG FXYD1 HNRNPA2B1 SAA1 OMD KIAA0319L CCN3 XYLT1 CDH6 PSMB9 MYH7 PLXNB2 TAGLN2 RPS2 CST3 GRB2 CTSC S100A7 PDYN DSP ATP5F1A H2BC13 RPL23 FAM32A NIBAN1 DDX24 CARTPT IL36R ATP6AP2 ADM TCTA PNOC CD8A APLN ZC3HAV1 OGN FUBP3 IGF2 CSF1 ZYX SNCG QSOX1 TMSB10 IGFBP5 IFITM3 ZNF264 SLC1A2 PCDHGC4 NSG2 SCAMP2 SMCHD1 ECRG4 PDIA3 SARNP FN1 TAC1 SCG5 GAPDH MECP2 FRG1 SLC17A7 TOMM70 MFAP2 F3 CCK FAM174A LCN2 CSPG4 RETREG2 LMNA H1-0 TMEM178B SPTB TMPO HNRNPA1 F12 SF3B2 MAN1A1 PFN1 RPL18 RPL31 DDX17 SORL1 HSPE1 MAN2B1 APOC2 LOXL1 RPL7A CDH8 RPS6 NPY RPS11 TREM2 H1-5 ENO3 C2 FBN1 RPL13 S100A8 B3GAT3 SGCE LFNG GC SLC25A4 DDX18 SLC38A10 BTF3L4 MDFI RPL19 SELPLG PRELP ACTA2 H2BC14 MPO WFDC1 MNDA VAMP2 SEPTIN1 FREM2 UQCC4 RPL8 ELANE VAMP5 IGFBP2 PRSS1 SPOCK1 NXPH4 DKK2 TNFSF12 PTPRN LTBP2 RUBCNL TENM4 RPL32 WDR82 SLC23A2 PCDHB2 NPTXR PRRT2 KRT2 ADPGK TGFBI PARD6G AEBP1 NOTCH1 RPL4 IFITM2 HP1BP3 LIMS1 NDUFA3 MYADM MYH9 MYL3 GFAP CDH10 ACTB TXNIP BLMH STAB1 CNDP1 NOP10 IFI27 SST FLG CNTN1 ST6GAL2 ADAM10 APOA4 ITM2C PCDHGC5 TUBB KHDRBS1 CDSN ERI3 CDV3 COL3A1 MUSTN1 EEF1A1 HLA-DRB1 ADCYAP1 CACHD1 BASP1 SCAMP5 CALM1 SLC39A10 RPL10 SERPINB3 CREG2 C4B LMAN1 TMEM178A RASAL3 PCSK1 SRRM2 SLC25A5 ITIH2 SCG3 DDX54 C3 COA3 NDUFA13 DSC1 GLG1 FBLN1 ACSF2 CERS1 RPL26L1 KRT1 ALYREF KRT9 DERPC PGM2L1 NUP133 USP28 GAP43 HSPB1 LYVE1 ITGB2 ACTBL2 RPL23A F2 PCSK1N PTPRC NUCB1 FHDC1 FXYD6 H2BC11 MYH6 PCSK6 BSCL2 KNG1 RBMX CADM2 DNM1 LACRT JAG1 NID1 VSTM2A PLOD1 DCD FGA TRAPPC5 RPL3 SRGN LOC124904396 SLC71A2 ALB
Column: Table_2.XLSX-Table_S2-1-Unnamed_4

Genes (423): PROS1 B3GAT3 PIK3IP1 ADAM28 ITGBL1 AHSG CREG2 FZD4 RPL6 FXYD1 STAB1 MGP CPB2 PLXNB1 KRT10 TMEM178A GPRC5B SLC1A3 SYT7 TENM4 NDRG2 MCAM BLMH AEBP1 PCDHGC5 CNTNAP4 SGCE IFITM1 PCDHB2 H2AC4 CD99 HS6ST3 ITM2C RBMX2 TRIM37 RELL1 KRT6A CDH10 PRRT3 DRAXIN HAMP PCDH1 NPTXR CCN3 XYLT1 ATP5F1A MXRA8 SERPINF1 F5 CST3 ZNF609 MEGF11 SDC2 ITIH4 MOG SLC71A2 GAS6 FAT2 DNM1 BASP1 CLU APLP2 DKK3 HSPB1 MYADM FXYD6 WBP2 SAA1 SNCG SLC23A2 CDSN DSC1 CLSTN3 DCN COA3 OPCML RPL26L1 C3 PDGFA TGFBI PARD6G S100A8 LFNG ELN FLG2 FAM174A RABGGTB SERPINF2 NOTCH1 VAMP2 DLG3 FRRS1L SLC3A2 VSTM2B TMSB4X TNFSF13 SEMA3D NGF LMAN1 H1-4 ATP6AP2 IL6ST VAMP5 SCG3 NCAM1 SERPINB3 HRNR ALDOA VIM APOA1 HBA1 GAA PGM2L1 ACTBL2 PRRT2 SLC17A7 ADAM17 SCAMP5 HP ST6GAL2 DES PRELP CLSTN2 SPARC ECRG4 GPR37 MAN1A1 COL3A1 NBL1 PBX4 APLN VASN ERI3 PTPRN LMTK3 FGB PPP1R2 SYP BSCL2 PDIA3 CDH1 PAICS CSPG4 CX3CL1 SERPINA1 SCG2 FLG SNIP1 ABCA2 PRG4 PLTP HIF1AN CNN1 SPOCK2 TMSB10 PTHLH GALNT16 CCDC126 ZNF511-PRAP1 VTN GPC1 KRT9 SORL1 TANC2 WAS CTSG HLA-DRA PCSK6 B2M SORCS2 CSF1 NMB SLC24A2 BCAN CERS1 DSC2 RPS20 POMGNT1 C1QTNF4 APOC3 INAFM1 ITM2B NTF3 MUC3A HNRNPK APP NCAN ADAMTS4 IGFBP7 UQCC4 AQP4 PLG RETREG2 AGT ITIH2 MYH1 FHDC1 FMOD ARG1 COL1A2 MDFI NXPH4 C1QTNF1 SPARCL1 THBS2 SRGN ADAM9 SEMA6B CDC14B H2BC18 GPR37L1 DNAL1 PDYN TREM2 JAG1 CD99L2 RBMX NUCB1 TTR APOA2 CADM2 WFDC1 HLA-DRB1 KNG1 LYVE1 COL18A1 SERPIND1 STAM FGG SERPING1 SORCS3 PLSCR4 DDRGK1 LRP11 PALD1 APLP1 EEF1A1 SEZ6L FZD1 PLXNB2 SYDE2 SYT11 PLXNA2 PTPRZ1 WIPF3 HBEGF KCNAB2 PCSK1N OGN APOE ATF6B CLSTN1 NRSN2 DOCK6 C4B TNFSF12 MRPS30 PCSK1 BTF3L4 NRCAM IKZF2 KRT2 NSG2 SLC12A5 CELSR2 DCD USP28 PSMD2 CCK MAPT SPP1 SYT4 LOC124904396 PTGDS SHTN1 SPRN NLGN2 GAPDH MFAP2 GOLM2 PGRMC1 HLA-DPA1 CD14 CHGB IGFBP5 SCG5 CDH5 CTSB PLXDC1 SLC39A10 CALY VGF EBI3 TMBIM6 NEFM SEZ6L2 CACHD1 FREM2 SELPLG FBN1 PRDX2 ADCYAP1 MMP24 CADM3 ACTA2 APOA4 TOMM70 IGSF8 GPR174 APBB1IP C12orf76 HAPLN2 CNTN1 IMMT GRID2IP CPXM2 CDH2 CD74 LTBP2 COL1A1 PRSS1 DSP SMAD2 CNTN2 CSF1R LMAN2 FN1 HLA-E ITIH5 PCSK2 NOTCH3 SORT1 ANKRD46 SST HBB TAC1 PRRG1 NDUFA3 SPOCK3 PNOC PTPRN2 KRT1 DSG1 DDX17 TUBA1B EMILIN1 CDH6 CFL1 CHGA L1CAM MAP4 PCSK5 DNER NAGPA ALB NDUFA13 AHNAK SLC1A2 IGF2 DSG2 PKM FAIM2 XKR6 ELOB IGFBPL1 HSP90AA1 PLXDC2 HNRNPA1 MYL3 SEMA3B C1QL3 HAVCR2 A2M CARTPT ATP6AP1 F2 GSN NHERF2 FURIN BDNF UCMA S100A9 ACTB HLA-C GAP43 AXL GLG1 ADAM10 TRAPPC5 ADAMTS1 ATOX1 RELN ZNF549 MAGED1 CADM1 GOLM1 PAM NPW ZFPL1 ZP2 UQCR10 RNASE8 CDH8 FGA PLOD1 ATP5F1B SEZ6 IFI27 QSOX1 PRNP KRT80 TCTA NPY PENK SDC3 SPOCK1 H4C1 ST6GALNAC1 TMEM178B KIAA0319L APOC2 CCDC80 FAM3C
Column: Table_2.XLSX-Table_S2-2-Unnamed_2

Genes (466): PAM VGF QSOX1 NCAM1 CLSTN1 BCAN RPL28 LYVE1 RPS27A DNAL1 RPS18 MUC3A TTR ADAMTS1 LTBP2 PRDX2 IL6ST SLC24A2 KRT10 MDFI PLXNA2 HBEGF ZFPL1 PCSK2 COL1A1 NSG2 PROS1 XKR6 SELPLG LTBP4 SERPINA1 HBB ELN SCAMP5 IKZF2 NAGPA IMMT ZNF609 LRP11 CELSR2 SYT11 TPM4 TREM2 PRNP AXL SYT7 DKK3 CX3CL1 IGFBPL1 HLA-A SPARC VSTM2A CADM1 RPL29 NDUFA3 TMBIM6 SLC1A2 TOMM70 NTF3 SGMS1 NUCB1 HNRNPA2B1 CALY FXYD1 CLU CDC14B CACHD1 TMSB10 NCAN SEMA6B GPR37 ATP5F1B C4B CTSG C12orf76 H1-3 PRRT3 TUBB B3GAT3 ADAM17 STAM SLC1A3 SAA1 MAP4 SYDE2 CADM3 OPCML PRG4 CDH10 NDUFA13 CD14 FZD1 PHB1 HBA1 DSC1 ANKRD46 COA3 SEZ6L STAB1 UQCR10 ECRG4 NOTCH1 HLA-C RPL7A PLG L1CAM SHTN1 CDH5 VTN HP PRELP SPOCK2 SPRN USP28 PLTP CD8A KRT80 SGCE IGSF8 TMEM178B CARTPT MYL3 LFNG RABGGTB TCTA COL18A1 DDRGK1 TUBA1B SORT1 HAVCR2 MGP ACTBL2 TNFSF12 EMILIN1 FHDC1 RPL38 RPL6 CREG2 ATF6B ITIH4 GLG1 HRNR IFI27 DSG1 SEMA3D BLMH APOE DDX17 CDH1 PCDHGC5 GALNT16 B2M SMAD2 NPY KRT2 SCG2 RPL8 EEF1A1 ATOX1 RPL23 APBB1IP SORL1 RELL1 ZNF511-PRAP1 UQCC4 RPL18A PLXNB2 PKM HNRNPK NMB ACTB CCDC126 H2AC4 FMOD DPYSL2 PENK PLXDC2 RPS3 NLGN2 ADAMTS4 C1QL3 CD99 NOTCH3 ERI3 RPL26L1 CDH6 FXYD6 MCAM MRPS30 PIK3IP1 PGM2L1 RPL32 IFITM1 ST6GAL2 H1-4 ADAMTSL4 DSC2 DNER GAPDH MUSTN1 GFAP MAN1A1 SNCG LMAN2 PALD1 TMEM178A RPS20 ITIH5 SERPIND1 PCSK6 F3 SLC39A10 IFITM3 CDSN FLG2 WAS ZNF549 MAGED1 CNTN2 TNXB KIAA1549L RPL27 CNTNAP4 HAMP PCSK5 JAG1 RPL19 NBL1 KCNAB2 SORCS3 RPL36 SLC3A2 SST PLSCR4 CLSTN3 FBN1 FAU APOC3 GOLM2 HLA-B TGFBI APOC2 PCSK1 ALDOA S100A8 MAPT GAA H2AC11 ARG1 FRRS1L SEZ6L2 RPS13 TPM3 GPRC5B GAS6 BASP1 SERPING1 UCMA CHGB HLA-DRA PNOC CSF1R CNTN1 FREM2 VAMP2 PTPRN2 CERS1 DRAXIN ADAM28 PTPRN LOC124904396 ALB NPW SNIP1 TENM4 TAC1 WBP2 GPC1 COL3A1 ST6GALNAC1 F2 MXRA8 VASN ITGBL1 EBI3 BPNT2 CPB2 SYP WIPF3 TRAPPC5 SDC2 HLA-DRB1 APOA4 COL1A2 SORCS2 RPL3 NGF C3 C19orf53 SDC3 PGRMC1 FURIN DSP ABCA2 MMP24 SCG3 H1-5 HSPB1 RBMX SDC1 CFL1 PLXDC1 DSG2 C1QTNF1 RPS2 ATP5F1A ACTA2 CDH8 SPP1 PRRT2 ITIH2 KRT6A SLC71A2 PDIA3 PTHLH PSMD2 ADCYAP1 CTSB PDYN C16orf89 SEMA3B MEGF11 NDRG2 SEZ6 HAPLN2 PCSK1N MYADM RPL24 MOG LMTK3 ADAM10 DCD FGG HLA-DPA1 SLC2A10 ITM2B KRT9 APLN S100A9 C1R NXPH4 APLP2 KNG1 GOLM1 VIM OGN APLP1 LMAN1 HS6ST3 PGLYRP2 PDGFA SYT4 CD74 DCN SERPINF2 CDH2 APOA1 POMGNT1 FAM174A TES FN1 SLC17A7 C1QTNF4 PPP1R2 RBMX2 H4C1 CHGA ATP6AP1 APP SERPINF1 SCG5 PARD6G GPR174 SPOCK1 HNRNPA1 VSTM2B PRRG1 PCDHB2 AGT VAMP5 BDNF FAM3C CCK PLOD1 RNH1 NRCAM CD99L2 RPL35 FAIM2 AHSG TNFSF13 BTF3L4 A2M DNM1 SPOCK3 APOA2 CSPG4 FGA CST3 CADM2 DLG3 ATP6AP2 H3C1 H2BC11 HLA-F PAICS KIAA0319L F5 PCDH1 PTPRZ1 INAFM1 AHNAK B4GAT1 ELOB BSCL2 CSF1 NRSN2 CD163 PTGDS ITM2C CCDC80 ADAM9 GSN DOCK6 KRT1 RETREG2 IGFBP7 TANC2 AQP4 IGF2 RPS6 NEFM GPR37L1 NPTXR H2BC18 TMSB4X HLA-E SRGN RNASE8 IGFBP5 NID1 TRIM37 THBS2 WFDC1 FAT2 MFAP2 FGB SPARCL1 NHERF2 GRID2IP CPXM2 PLXNB1 RPL4 RPL31 CLSTN2 XYLT1
Column: Table_2.XLSX-Table_S2-3-Unnamed_2

Genes (431): COL1A1 RBMX DCN SRGN ST6GALNAC1 IFI27 GALNT16 S100A9 PROS1 CADM2 PRDX2 EBI3 IGFBP5 CDSN SLC2A10 SORL1 NGF SDC3 LFNG FREM2 C1QL3 DDX17 NPTXR DSG2 APOA1 WAS BLMH TPM4 DES ARG1 IFITM1 NAGPA HAMP APLP2 GPRC5B RPL29 MFAP2 FAT2 UQCC4 HLA-DRB1 XKR6 FZD1 PDGFA ELOB RABGGTB MUC3A SPP1 ITGBL1 SLC71A2 MUSTN1 PCDHB2 SPOCK3 COL3A1 SORCS3 XYLT1 CCK APOC2 SEMA3B CFL1 DSC1 TGFBI PTHLH PLXDC2 CD99 C1QTNF4 KRT1 MXRA8 SEZ6L PKM LOC124904396 TPM3 ST6GAL2 CD14 BSCL2 PAICS TMEM178B TUBB HBB APLP1 C3 MAGED1 H2AC4 KRT9 JAG1 ALB SORCS2 SPARCL1 PNOC FLG2 GRID2IP HNRNPK UCMA C12orf76 NDUFA13 GPR174 ACTA2 RPS3 RPS20 CLSTN1 VTN IGFBPL1 RPL6 IKZF2 PLG PTGDS ATP5F1A CDH10 TRAPPC5 WIPF3 ALDOA AHNAK ADAMTS1 HLA-DPA1 CARTPT CALY SST MDFI TNFSF12 SDC2 NOTCH3 ANKRD46 TNFSF13 ADAMTSL4 SORT1 CDH8 FAM174A SLC3A2 CNTNAP4 BDNF TMBIM6 IGSF8 AXL HBEGF NPW SCG5 FGG NPY PLXNA2 PGRMC1 APOA4 PCSK2 H2BC18 NBL1 PTPRN CELSR2 ITIH2 DLG3 AEBP1 LMTK3 CADM3 ADAM17 ADCYAP1 NCAM1 CSPG4 SMAD2 ZFPL1 SDC1 ATP6AP1 PLTP CNTN1 TRIM37 BASP1 NID1 CREG2 CERS1 OGN PLSCR4 KRT10 SEMA6B MAP4 HLA-F PALD1 MRPS30 LMAN2 NDUFA3 BTF3L4 B2M TOMM70 SERPINF1 CDH2 KIAA0319L H3C1 NDRG2 ECRG4 PCDH1 GAA GPC1 C4B NRCAM IFITM3 HP FAIM2 KCNAB2 RPS18 MGP NLGN2 ADAM10 CDH5 STAB1 SPOCK2 GLG1 FGB KRT80 CTSG HBA1 GOLM2 SYP CLU UQCR10 HLA-A CSF1R CD74 LMAN1 TAC1 H1-5 RBMX2 APBB1IP PRRT3 SERPINF2 ADAM9 PPP1R2 ABCA2 FAM3C PLXNB1 AGT NRSN2 FXYD1 ATOX1 CPB2 CCDC80 VGF MAN1A1 PDIA3 PCSK6 COA3 NOTCH1 SERPINA1 CDC14B SPRN FBN1 SAA1 PAM PTPRN2 MEGF11 TMEM178A ATP6AP2 IMMT KRT2 PLXDC1 HLA-E ZNF511-PRAP1 LTBP2 SLC12A5 CLSTN3 DNER SYDE2 FXYD6 FURIN DOCK6 NEFM NHERF2 ACTB CHGB SGCE ADAM28 PIK3IP1 PRRG1 B3GAT3 SHTN1 NSG2 HAPLN2 POMGNT1 PENK TMSB4X STAM B4GAT1 C1QTNF1 RPL38 CNTN2 CSF1 KIAA1549L IGFBP7 HNRNPA1 RELL1 VAMP5 SCG2 ITIH4 DRAXIN C1R AHSG TMSB10 KNG1 CLSTN2 ITM2B CD99L2 WFDC1 INAFM1 LYVE1 APOC3 NUCB1 SEMA3D SLC17A7 HNRNPA2B1 DKK3 HLA-C GPR37 KRT6A PCSK5 THBS2 CDH6 CADM1 SEZ6 VIM ITM2C H4C1 L1CAM DCD CPXM2 TREM2 TANC2 MMP24 F5 TCTA BPNT2 GAS6 ZP2 PLXNB2 SCG3 GAPDH PARD6G ACTBL2 DDRGK1 PCSK1 SYT11 AQP4 BCAN PRNP SLC39A10 ITIH5 CX3CL1 NXPH4 SLC24A2 APOA2 HLA-B QSOX1 SPOCK1 FGA VASN NMB LRP11 CCDC126 HSPB1 MCAM SNCG GSN IGF2 SEZ6L2 ATP5F1B COL1A2 SERPING1 SLC23A2 PBX4 SERPIND1 CCN3 PCSK1N SNIP1 HAVCR2 EMILIN1 CDH1 PRG4 PGLYRP2 F2 ATF6B NCAN RNASE8 CACHD1 USP28 WBP2 TENM4 GPR37L1 ZNF549 VSTM2B FRRS1L PTPRZ1 HS6ST3 DSP SYT7 GOLM1 DNAL1 SLC1A2 SPARC CD163 RETREG2 ERI3 APOE TTR CHGA IL6ST PCDHGC5 MOG GFAP SLC1A3 ADAMTS4 A2M SCAMP5 MYADM H1-4 APP DNM1 COL18A1 DSC2 FN1 DSG1 SYT4 HRNR MAPT FMOD TUBA1B FHDC1 PGM2L1 PLOD1 OPCML APLN VAMP2 PRRT2 CTSB PRELP SELPLG PSMD2 EEF1A1 CST3
Column: Table_2.XLSX-Table_S2-4-Unnamed_2

Genes (18): CLSTN1 TMSB10 ITM2B AHSG SYT4 TNFSF12 BTF3L4 PTPRZ1 APOA2 SEZ6 APOA1 FZD1 PCSK1N IGF2 CSF1 CHGB APLP1 APP
Column: Table_2.XLSX-Table_S2-5-Unnamed_4

Genes (8): IGF2 SEZ6 CHGB PCSK1N APOA1 PTPRZ1 SCG2 FZD1
Column: Table_3.XLSX-Peptide_Result-Gene_name

Paper: PMC13585726
